Paper: PMC8048326
Source: Rummagene, which extracts columns of genes from supplementary tables. Genes are given as human symbols even where the study used another organism, and not in the table's order.

Column: 12864_2021_Article_7556.nxml--Gene_name
Caption: data. a Negative correlation between overall m6A methylation and mRNA expression level (r = −0.365**1**)  List of 26 genes that exhibit a significant change in both m6A modification and mRNA expression related to muscle development in Dingan Goose embryonic breast muscle tissuesScaffold IDGATMNCK2ITM2AIGFBP4NUTF2ARPC3PDK3SOD2CTNND1ARF6PITPNAGAASIX2TUBB6ATICSH3PXD2BUGP2TMEM182POMGNT1FOXK2CIZ1BACE1CLP1DSTNMMP15PODXL
Genes (26): BACE1 GAA CIZ1 ITM2A SIX2 SH3PXD2B PODXL GATM FOXK2 TMEM182 IGFBP4 UGP2 NCK2 CTNND1 POMGNT1 ARF6 ATIC MMP15 PITPNA TUBB6 ARPC3 NUTF2 DSTN PDK3 CLP1 SOD2

Column: 12864_2021_7556_MOESM3_ESM.xlsx-Sheet1-Unnamed_7
Caption: of 418 differentially methylated peaks and found 397 differentially methylated genes (DMGs) (Supplementary Table **S4**)  Additional file 3: Supplementary Table S4. Differentially methylated genes (DMGs) in E21 vs. E30 groups
Genes (353): FXR1 KIAA0319L CCNG1 FZR1 AMMECR1L IGFBP4 KLHL21 FERMT2 ZBTB10 DDX17 NCK2 FNTA BCAS2 FAHD1 CHMP7 UBE2O GATM UCK1 MTMR3 TBPL1 COPS4 LARGE1 CDK8 RER1 ZNF648 SLCO2B1 RHOU MICALL1 MRPS15 SOD2 PES1 RAB3GAP1 ZRANB1 TNFRSF1A STARD8 ITPKB SNRNP40 NIPA2 RRP8 TMEM260 MRPL23 FBXW5 EHMT1 ASB6 DET1 SDHAF2 ATP6V0A1 MRPL16 GLRX3 PODXL COMT DOK1 OPHN1 JMJD6 TRIM13 ACO2 POLG DTX2 NCOA5 FAM120A BIN3 CTNND1 RNF168 PTPRS ZNF652 CCDC124 ATOX1 CERCAM NSD1 NUP188 CNOT12 CDK12 B4GALT7 MYOT GOLPH3 MMP15 FEM1B SRP72 ADAR TUBB6 IFT172 AAR2 MYBBP1A AP3M1 SIX2 PCSK7 ARSA ZBTB48 INTS7 TNIK EDEM2 ZNF821 EEPD1 ZNF346 CLP1 GTF2H5 PTGFRN HDHD3 ARHGAP27 ECSCR F8 SLC16A1 PITPNA ALDH1A3 AIF1L DUSP22 MOCS3 TXLNA PDXP STRA8 MRPS9 JADE2 JOSD1 RAMP3 POLR1C CCDC86 GPR107 RIN3 TJAP1 DSN1 SLC35C1 CDC42EP1 FANCM TNFAIP1 CIZ1 RBM15 CNNM2 NFKBIE MN1 SAP130 MINDY1 VLDLR DUT ZNF511 ATF6 SINHCAF HMGCS1 TRPC4AP AHDC1 BCL9 PSMD7 DTD1 SHF DACT1 GPC1 PRRC2B UGP2 POLR2F PAICS SNRNP27 FASTKD1 NASP HPS4 TNFRSF21 KANK4 SLC38A10 GID4 ARF6 ATIC RPUSD1 PREP FAM20A AARS1 SMIM11 WDR55 NEURL1B TMEM52 PAFAH1B2 TRMT5 EMG1 RAB3IL1 EMC6 MTCH1 FZD8 RUSC1 CREB3L2 TGOLN2 SNRPD3 SMG7 ANGEL1 SLC38A7 NOP2 CD276 ANAPC2 RNPS1 ABCA2 EXT1 MAPKAPK2 FOXJ2 YARS1 NRBP1 ADAMTS10 RBM15B GP1BB TTL MED16 WDR82 FOXK2 AQR RXRA ITGB5 ZFTRAF1 URB2 TRMT61B PHB1 PHB2 CASC3 PLEKHO1 RPE TRIO FILIP1 WDTC1 ERP29 GPR137C EMC1 MRPL46 DDX51 RNF166 TRAFD1 JKAMP HS6ST1 PGAM5 ZNF408 SMCR8 COQ3 NCLN DLGAP4 TBCC ARL4C CMTR1 STX6 NUAK1 CIAPIN1 C2CD2 R3HCC1L DUSP12 ABHD6 PDPR SUMF2 DSTN NRP1 BRF2 RSU1 CTNNBL1 DYNLL2 MMUT CDH23 STK10 DNAAF10 GTF2E1 CNOT7 ARPC2 TAB1 ALG3 GAA MTFR1L QRICH1 ATG9A DHDDS VPS18 VIPAS39 KCTD20 KLHL22 DDX41 GTPBP2 CDC34 GTPBP1 EXTL3 ANGPTL4 DENND2A ABHD17A RUNDC1 NUTF2 N4BP3 SNAI1 SARNP SUPT4H1 YTHDF2 NAIF1 RNF19B EIF4ENIF1 SDF2L1 VTI1B TAB2 TRUB2 TMLHE TSC22D2 NCDN POLR2C LSG1 SLC35B2 TMED10 RPUSD2 TMEM182 RABEPK POMGNT1 PDK3 PSMC6 ITM2A KIF3C PPM1G FAM117A MIEF1 KIF7 ACTR1A RNF41 GBF1 PARVA TASOR2 DBF4B NFU1 HIF1AN ZFP91 PEX3 NOC2L ABCF2 FBXO42 BRAP CDV3 TLNRD1 GMCL1 ZC3H18 RNLS ABL1 FTSJ3 CTSC PCYOX1 BCAR1 CHCHD3 STRADA ENOX2 WBP2NL FRS3 BACE1 TMED2 COTL1 SH3PXD2B PAIP2 ARPC3 METTL21A BUD23 SLC68A1 CD81 TRAPPC3 PPP2R5D CHST2 RNF139 TMPRSS9 TWIST1 MRPL14 PSMD5 HDLBP ZBTB46
